Source: Rummagene, which extracts columns of genes from supplementary tables. Genes are given as human symbols even where the study used another organism, and not in the table's order.

Genes (15): ABO, CD207, FAAH2, GCNT4, ICAM1, IL1RN, IL6R, KNG1, MME, PECAM1, RAB14, SELE, SELL, SELP, VCAM1
Column: 41746_2025_Article_2291.nxml-Table_2-Gene

Genes (5): ABO, ICAM1, IL6R, RAB14, SELE
Column: 41746_2025_Article_2291.nxml-Table_3-Unnamed_0

Paper: PMC12864842
